Paper: PMC8523849 (part 6 of 6)
Source: Rummagene, which extracts columns of genes from supplementary tables. Genes are given as human symbols even where the study used another organism, and not in the table's order.

Column: Table_1.XLSX-1-6-Unnamed_7; Table_1.XLSX-1-6-Unnamed_14
Caption: out. The sample and remaining cell number in each cancer type is listed in **Supplementary Table 1**  Click here for additional data file
Genes (370): RGS2 COL6A2 HSP90B1 CCDC80 CTHRC1 THBS2 TGFBR2 PALLD GSN HLA-DRB1 GPNMB MXRA8 LGALS1 APOLD1 AIF1 MAL2 SERPINF1 ID3 RGCC THBS1 KLRB1 CXCL14 CELA2A CEACAM6 GPX2 AMY2B SCG5 ERO1B CLDN10 CAV1 CRIP2 TMEM88 TSPAN8 HLA-DMB LIMD2 CD320 CSRP2 UGT2A3 MMP7 CTSK HLA-E ITGB2 VPREB3 PTPRN NHERF2 PCOLCE ID1 IGFBP4 CITED4 COX4I2 CD53 KRT19 MYH11 TFF1 LGALS4 IFITM1 C1QC A2M CLU SORBS2 SPRY1 BTG2 TYMP S100A4 CEL ARHGDIB AMBP NPC2 IGLL5 CALD1 TIMP3 CTRB1 COL6A3 CLDN18 COXFA4L2 ABCC8 RGS5 PLA2G1B ACTA2 CD3D SCTR C12orf75 HLA-DPA1 LYZ TYROBP ECSCR PEBP1 SPON2 IGFBP3 CPB1 CRIP1 C1QB THY1 MFAP4 IL32 CLDN5 PIM2 SLCO2A1 COL4A1 TACSTD2 HCST ATP1A1 SPINT2 TMC5 FABP4 CELA3B HYAL2 IL7R INHBA LEFTY1 REG3G GPRC5A NEUROD1 HLA-DPB1 FXYD3 COL4A2 CD37 MNDA CTSE LIFR ANXA4 PHLDA1 TAGLN NKX2-2 APOD FCGR3A RAMP3 CALCRL GRN ELF3 IFI27 PRSS1 HLA-DMA JSRP1 GIMAP4 COL18A1 CD3E CFTR FXYD2 CD79A RGS1 RAMP2 APOC1 SERPINA1 CAPG IGFBP5 NQO1 REG1B PTGDS PDGFRB NPDC1 CPA1 PLAC9 PPP1R14A TFF3 CDH5 SERPINA5 SPINK1 MT1F CELA3A PTP4A3 SPARCL1 MZB1 LSR CTSD C1orf162 CCL5 KRT8 NNMT S100A8 MFGE8 LTB REG1A AGR2 PCSK1N MYL9 GNG11 DCN SDF2L1 ASPN S100A9 ENG EPCAM SFRP4 AEBP1 TPM2 SSR3 CPE MT1G CLDN4 ITM2C EMP1 OCIAD2 PODXL CHGB ISG20 JAM2 TCF4 PLPP1 PDZK1IP1 VCAN ALOX5AP GAD2 C1R SPI1 CTSS RAC2 LAPTM5 GIMAP7 MS4A6A FSTL1 PIGR HTRA1 MGP CD52 SRGN SHISAL2B CUZD1 S100A14 GPX3 FAM107A NOTCH3 LUM AQP1 SYCN TSPAN1 FKBP1A SERPINE1 COXFA4L3 SPCS3 PRDX4 CCN2 PDIA2 SMIM14 PTPRCAP C7 CAVIN2 LST1 S1PR1 PTPRC CTSB RGS10 TCIM CD7 VWF ISLR COL12A1 MAP1B SLPI CD36 APOE CTRC RBP1 HIGD1B CD68 IAPP COL3A1 COL1A1 GMNN HLA-DQA1 HSPG2 COL1A2 LGALS3 HLA-DQB1 TNFRSF17 ESAM SOCS3 SEC11C DEFB1 GP2 TTR KRT7 RARRES2 JCHAIN CYSTM1 RBP7 POSTN FKBP2 SCGN CORO1A LCN2 EMCN DERL3 MMP2 COL15A1 SOD3 FCER1G SLC3A1 CD2 PRELP PLVAP SFRP2 PNLIP ATP1B1 COL5A2 LHFPL6 PRSS3 GATM PNLIPRP1 MYLK HERPUD1 TSC22D1 CCN1 EGFL7 BEX1 C19orf33 EFEMP1 RDX CD79B CXCR4 FN1 RNASE1 S100P HLA-DRA CHGA CLPS C11orf96 RBP4 ALB COL10A1 TREM2 CD93 SLC4A4 CLEC14A KRT18 SFRP5 C1S EPAS1 SLC30A8 FBLN1 FRZB COL6A1 AMY2A SPARC MS4A1 ADIRF PLPP3 COTL1 MS4A7 GPR183 TFF2 FKBP11 MUC1 MMP11 DLK1 BGN WFDC2 CPA2 COL8A1 GJA4 SCG3 C1QA CD14 G6PC2 NBL1 LGALS2 KLK1 CCND1 XBP1 ADGRL4 CTRL CTRB2 FABP5 RNASE6 COL5A1 SH3YL1 SPCS2 CELA2B C3 SMIM22

Column: Table_1.XLSX-1-7-Tbale_1-7_The_DEGs_for_each_cluster_in_SCC
Caption: out. The sample and remaining cell number in each cancer type is listed in **Supplementary Table 1**  Click here for additional data file
Genes (1151): MGST1 TMEM106C FCGR2B CKS1B CCDC80 GPX8 FCGRT PDGFRA SCARB1 PRELP PI3 TINAGL1 EFEMP1 GABARAPL2 JAM2 HSPG2 CCT6A PTK7 NDRG2 PTPN7 ECM1 GSTA4 AQP1 BICC1 LY86 ABCD4 CD93 CDH5 KCNA5 DUSP4 DYNC2I2 NRN1 CARHSP1 GEM KRT6B JCHAIN CARD16 FSTL1 RNF130 FCER1G CFH CAV1 TFAP2B UBL3 FAM107B UBE2S RHOV EMD EMC10 TIMP1 AIF1 S100A4 ARPC1B XPNPEP3 DMKN FXYD5 TRIM2 CTSC FARP1 MMRN1 HLA-DPB1 FGFBP1 COL18A1 MT1M ICAM2 CTNNB1 GBP2 UPP1 ID3 HEBP1 ADAMTS2 FYB1 KARS1 SPINK5 TRAM1 TUBA4A LAG3 PLAAT3 SLC16A3 TRIM29 RENBP TPCN2 SELENOM NID1 PON2 RND3 S1PR1 SERPINB4 ADD3 STK4 CMTM6 CENPW PDLIM2 FDPS CD9 PTTG1 CFI GLIPR2 HIBCH FAM162A MSRB2 KLF2 SLC2A11 PMEPA1 ERAP2 LDHB ANTXR1 SERPINH1 CA12 JAML PFDN2 MLPH ITPR2 EGFL7 RGS1 SFRP2 PRKD3 PARVA IGFBP4 LY96 GJA1 GPSM3 TXNIP RGS21 COL6A2 ITGB2 TUBB2A AKR1B1 SMAD1 CTSK PLAC8 PLEK KCTD12 PLVAP BCL2A1 ADCY4 NRP1 PPM1K PAX3 ENTPD1 SAMD9 HK1 HES1 CNPY2 RAB11A MX2 EPS15 GOLM1 PARP1 LUM PDIA6 CCN1 GSN CHCHD10 SERPINE2 CXCL1 PSMB9 TNFSF10 RAC2 H2AJ FBXW7 RNASET2 LSP1 DNAJC1 RCN1 PYURF PDGFRB NAMPT TRPM1 ITGA5 GIMAP5 PMP22 MCUB ATF5 HIF1A FILIP1L ATP6V1B2 CERCAM LEPROT TUBA1C GNG2 FN1 ETS2 HNMT PLAAT4 HLA-DMB ALCAM INHBA RUBCNL HACL2 GADD45B HCLS1 TIGIT TNFSF13B ATP1A1 ACTR2 MRC2 SAMSN1 RAMP2 CD7 IFIT3 BIRC3 PLAUR KRT17 CA2 FHL2 FLI1 WIPI1 VCAN DUSP6 VMP1 OAS1 HEG1 C1QC BMP1 WDFY1 PTGES WDFY4 TRIB2 HLA-DQB2 BGN RNASE6 BMPR2 ANPEP EVI2B CHN1 SH3BGRL INSIG1 DERL3 SDCBP2 CLCN7 CEBPB PPT1 PLSCR1 GCNT2 RPS4Y1 MGST3 RGS19 CCN2 SNCG C1QB CLEC7A TMEM40 PLP1 ADH5 NUCB2 TPM2 MFSD12 APLP2 SELL ARID5B EVL CLCA2 NQO1 FERMT3 PDLIM7 TSPAN5 GPR143 LRPAP1 IRF8 MS4A6A FMNL1 DYNC1LI2 ID2 TGFBI GIMAP7 H2BC12 ITGA6 SERPINF1 PPFIBP1 ELF3 DSTYK MNDA TSTD1 IFI30 AKR1C3 DDIT4 MXI1 HSPH1 SLA CRISPLD2 VMO1 CD99 TKT MIMS2 CD3E CASP14 CD59 AOPEP PIP4K2A CYTIP TNFRSF12A STEAP1 DSG3 LYVE1 SFN MED10 PTPRE COX7A1 CRYAB COL17A1 ASAP1 GPR183 CHCHD6 ACKR1 GGH GMFG CLIC3 MIB2 ARL6IP1 COL15A1 CTHRC1 NUB1 CXCL16 PERP MZB1 KLF5 PHLDA2 TSHZ2 KIT CBR3 UCP2 PHLDA1 CCDC69 LAT TMEM54 CD74 SLC24A5 CD68 HLA-DRA CYP27A1 AXL BCAR1 IFI27L2 KYNU MT1X GRB2 STEAP2 TMEM254 ELOC CPE GGT5 LTBP1 IRF1 TMEM165 SELP SOCS3 GGCT ITM2A PLP2 GPM6B LGALS7B FGFR3 CUTA EGFR DAB2 MCOLN3 DOCK5 SERPING1 LY6D EIF3B SRGN CD3G COXFA4L3 PPP1R21 SAR1A SERPINB9 RASGRP3 QDPR PTPN2 GAS6 DSC3 LST1 VAT1 IGFBP6 SERPINB12 MAN1A1 ERG PSEN2 PHACTR2 UQCC2 SERPINB2 COL3A1 ST3GAL4 FBXO32 TRPV2 DAZAP2 VWF LAMB1 C1orf162 NOSTRIN IL13RA1 GLTP ST6GALNAC2 FCER1A DAPL1 STOML2 CTSS CALML3 GAS1 HAPLN3 CLIC2 PEA15 TMEM45A CD248 CAP1 TM4SF18 RGS2 RAB13 PCDH7 IFT81 ARHGDIB DAPP1 CD34 CBR1 SRCAP CSF1R CST7 TPM1 S100A7 ADM AHNAK2 TFPT RBIS NNMT SPI1 DST ANXA11 NT5C3A ZDHHC12 CKB MRPL52 RGS11 LYN MX1 CALCRL PRRX1 MIA SDCBP LRRK2 WARS2 RCN3 COL12A1 DEGS1 NAAA THY1 H1-0 CYSTM1 SEMA3A SLC2A3 SERPINA1 ROMO1 PTTG1IP SLC2A12 INPP4B VPS35L SLAMF8 DUSP2 PPIF GNAS GBP1 RORA VAC14 SOX18 CD3D RAB25 FIS1 STING1 SYT8 PARVB LGALS2 TM4SF1 PSMB8 SOX4 MLEC WWTR1 CDKN2A ARL6IP5 BCAN ANGPTL2 PDLIM3 C1R LOXL2 DDR2 MTURN GNAI2 PFDN6 TFF3 SH3BP5 RIGI BBLN SPTBN1 FEZ1 SOX15 TNFAIP6 HSBP1 SCD TSPAN13 CXADR EIF4EBP1 NPDC1 CHCHD1 NUPR1 MRPL51 PAK1 RAP1A LGALS1 CAPN3 COL6A3 WAS ID1 CYTH3 CELF2 LMCD1 PRR13 IER5 FCGR2A RETSAT SEMA3C DCN BACE2 MGP DCTN3 HLA-DQB1 LSAMP MYO5A RABAC1 PKIB CHLSN PHPT1 CLU SYNGR1 VASP NR4A2 THBS2 FOXP1 ADAM15 LHFPL6 AIF1L MPEG1 CDC42EP3 GMPR HDDC2 IL1R1 CPVL SELE TP63 PMEL SPRED1 ECSCR ADGRG1 COL1A2 HNRNPH3 CORO1A CAPNS2 SYNE2 PGF MRPS16 FSCN1 LRP1 KCNAB2 SLC35B2 SYNGR2 KDELR2 TNFAIP3 MYC ITGA1 DERA MORF4L2 GPR15LG SLC16A1 NUDT1 ISG20 NFIC MRPL13 SNCA HCST KRT6C CASP7 SPIB MYL9 MYO10 HEXA PTPRB S100A12 MLANA OAS3 TIMP3 MRPL41 C11orf96 MMP2 SNX10 BEX3 LDLRAD4 KRT18 STK17B RHOQ SPECC1 IRAK1 EDNRB DUSP21 COL1A1 HLA-DQA1 OLFML3 CSF2RA NSFL1C ENG SH3KBP1 GJB6 DPM3 IFI6 ABI3BP C1QA COL4A2 VBP1 SOD3 OSBPL9 PROCR IL2RG CXCR4 CD14 KRTDAP EIF4H CLEC11A ARHGAP29 CAVIN2 GASK1B HMGB3 CFLAR TCF4 EMP2 PRSS23 PSMA5 GSTO1 CXCL14 ETFB ADCY2 ZNF503 CMIP EFEMP2 P4HA2 BNIP3L PKP3 TSC22D1 ROBO4 SP110 EMCN H1-2 STXBP6 TGFB1I1 ARPC5 ARF4 GPR155 SERPINB3 COX17 COL5A1 ANAPC16 LDB2 VOPP1 TGFBR2 ST3GAL5 ABI3 LCP1 SIK1 BTG2 ELK3 PGRMC1 MAP1LC3A LAMC1 ANXA6 ARL4A STAT1 ARPC4 SULF2 SECTM1 CD81 GLMP DNAJC13 AKAP12 YBX3 LAPTM5 PDZK1IP1 MFGE8 HERPUD1 FRZB POSTN TYROBP CBX6 EHD2 CALHM6 TSC22D3 FXYD3 ENTPD6 TFAP2A SGCD CCL21 CYRIB XCR1 EFHD2 EMP3 DNASE1L3 CCDC85B CTSL S100B RUNX3 CDH11 GUCY1A1 RBPJ LITAF IFIT1 PTP4A2 BATF PAG1 SRPX CTSH GLO1 UGP2 RSAD2 HES4 ICAM3 MMRN2 DENND1B CD4 C19orf33 SPATS2L LGALS13 DIPK2B RAB29 AEBP1 ARGLU1 LEPROTL1 SDC2 IMPA2 PLEKHA5 SLC25A4 LGALS12 DKK3 TNC PCBD1 SELENON MITF LYZ NMB LGALS7 PARVG AP1S2 TFPI ACVRL1 SPON2 OSTC PLEKHO1 ETS1 MPZL2 NCF1 KANK3 HLA-DRB5 OSBPL1A DUSP14 IGFBP3 MFAP2 GNPTAB ADGRL4 MAGEA4 DSP LZTS1 CXCL10 LY6E P2RY6 C1orf54 PEPD IRS2 FAM114A1 HSD17B10 CPEB2 SMIM29 CTSD ARL4D NFKBID RNASE1 PLD4 ERO1A HSD17B11 HLA-DPA1 SELPLG FGL2 TYRP1 TNFRSF18 EGR1 PLLP WARS1 CD40 CD27 MARCKS FMOD GCA TYR RPA3 BPGM PLOD3 HTRA1 PLAT NDUFB3 THBD TBX1 FGFR1 CD2 GPAT4 SQLE DIPK2A PCSK2 CTSZ PPIC CLMB QPCT FBXO7 CREM H2AZ2 PHACTR1 RAB31 CAMK2D TBC1D16 MAP1B SPARCL1 RAMP3 LGALS3BP UBE2L6 COL6A1 PTTG1IP2 UGCG SPARC LAD1 NR2F2 ITGB1BP1 TAP1 HLA-DQA2 NDFIP2 FUCA1 ISG15 ACAP1 CLEC4A IL33 GJB2 AKAP1 NCF2 SHTN1 PTPRCAP DEFB1 PTPN6 MAGED2 CDK2 RAP1B REEP3 PTPRC MT1F PDPN MTUS1 S100A14 CNN3 RAB34 SMIM30 CPNE3 YWHAH GZMB CD247 PMVK RARRES2 LYST DSG1 TFPI2 NUDT4 DCT GIMAP4 AKR1B10 GLIPR1 SEL1L3 HOPX MSN ATOX1 PSMG3 SSR3 MXRA8 CD1E MYO1B HLA-DRB1 RGCC TMEM230 LIMD2 CRABP2 LCK TLE1 WNT5A DUSP23 SLC38A2 PLPP3 OTULINL PLXNC1 ZNF106 DPYSL2 A2M VWA1 IRF7 P2RY14 C1orf198 FAM43A TMEM141 PLAU SLC2A1 RGS12 IGF1 LMO2 CKLF CRIP1 CD69 FBLN1 SWI5 APOD UTRN EPAS1 SERPINB5 NRP2 SP100 LAMA4 FBLN2 VIM TUBB2B LTB4R SPOCK2 MDK G3BP2 APOBEC3G PARP14 DUSP22 RAB27A MGLL MMP14 IRF6 CD1A SNX9 LIMS1 ARL4C SLAMF7 ANXA3 NDUFB6 PROX1 SH2D2A HERC6 SQOR CHPT1 NDN HLA-DOB ZNF385D SEC62 SAMHD1 ESAM SDC1 TMEM176B ICAM1 HMG20B FBN1 CLDN4 IFITM2 MTHFD1L CD86 CYB561A3 ARPC5L TIE1 TRAPPC2L S100A16 FCRLA CYBA EFNA1 GLRX PLTP COX20 SIGIRR ARRB2 PDLIM4 TTC31 GCSH ASS1 SLCO2A1 SHC1 RHOG SNAI2 SOX10 ADIRF CD37 PLXND1 RRBP1 MBP FLT4 USP18 FNIP2 ISLR RHOH GNG11 SOD2 EIF2AK2 IFI35 RNF114 IER3 CD52 EMILIN1 SBSN RGS10 BCAM HCK BATF3 PARP9 QPRT MALL CD53 IFITM1 GATA3 IL32 LAYN TSPAN7 NAA10 ALDH3A2 MT1E IFI44L NFIB MCTP1 PLK2 FNDC3B SACK1A OGFRL1 CD320 MSRB1 CD48 FKBP10 RAB11FIP1 ENPP2 PHGDH AHR NHERF2 ALOX5AP CRIM1 CD83 PCOLCE UBE2V2 MARCKSL1 NABP1 AQP3 ANXA5 CMPK2 COXFA4L2 SDC4 S100A13 DPP7 PTPRF EHF PFN2 BCHE INPP1 ANKRD28 NFIA TUBA1A UBE2J1 HPCAL1 SLC1A4 TMED10 DSTN MS4A7 ITGB1 SMCO4 HLA-DMA ECE1 IFIH1 FAP DAAM1 CALD1 MTHFD2 COL5A2 MOB1A SPHK1 NDUFA6 BCL11A LYPD3 PLIN2 CCDC88A PLSCR4 BASP1 SLC39A6 TNFRSF21 RHOBTB3 LAMB3 CADM1 NECTIN1 FXYD6 JUP DYNLT1 IGFBP7 AGPAT2 LGALS9 CALU TMEM154 CDCP1 CKS2 IGSF6 ZMAT3 ADISSP LY6K MAPK6 HACD1 KLK5 COTL1 LTB PKP1 TOMM5 CLEC9A NOC2L CSRP2 ASAH1 ASPH HYAL2 FYN KRT1 REL STX7 CYYR1 PAM CTSF COL4A1 FABP4 TNFRSF1B CLEC12A PAXX GREM1 HSPB2 CPQ SERPINB11 RAB5C TUBB6 FMN1 EVI2A CLDN5 TIMP2 OSTM1 OASL CYBB RAB32 SPRY1 RHOJ HAVCR2 KTN1 ANP32B RHOD IDO1 CLEC14A HILPDA

Column: Table_1.XLSX-1-7-Unnamed_7; Table_1.XLSX-1-7-Unnamed_14
Caption: out. The sample and remaining cell number in each cancer type is listed in **Supplementary Table 1**  Click here for additional data file
Genes (1246): C1QC PLEKHA5 OSBPL9 REL GJB2 RAMP2 FYN PROX1 VPS35L EFHD2 CBX6 ARHGAP29 PSMA5 IGFBP3 CNPY2 RAB5C GNG2 COMTD1 ADCY4 BICC1 GNPTAB PYGL PGF SERPINB2 S100A13 LCK SCD PLAT BEX3 LDHB BBLN REXO2 VKORC1 TFF3 LGALS7 RNASE1 CNN3 STXBP6 DSG1 SEMA3C ID3 BID COL1A1 SAR1A ST3GAL4 SIK1 VWF SNAI2 PHLDA2 SERPINB9 CD52 HPCAL1 FAM107B PARP1 SLC38A2 PDLIM4 SOX18 SYNGR2 VIM TPP1 ABI3BP ASAP1 RAB32 PTTG1IP PDZK1IP1 FNIP2 RBIS SERPINB4 LAT RAP1B HCST CD151 VBP1 NDRG1 TUBA1C EVI2A PFDN6 THBD S100A16 MYH9 CLU DCT LOXL2 ARL4C AIF1L SMAD1 CFI NUCB1 ELF3 TCEAL8 PRSS23 COL6A1 GLIPR1 PEA15 ANXA5 CD83 UPP1 CELF2 CISD1 ARPC1B ACKR1 CDCP1 CTNNB1 CAVIN2 DDIT4 PRKD3 NICOL1 TNFAIP3 SAMD9 ID1 CCDC69 C11orf96 MYO5A ST3GAL5 PLPP3 GATA3 RETSAT SDC1 GPR143 LYVE1 CYB5R3 PHACTR2 PTK7 ADAMTS2 CDC42EP3 FBLN1 CKLF MXI1 EHD2 AEBP1 IL2RG SELE RGS19 H2AJ MT1E FAM114A1 TMEM254 ARGLU1 ADM AKAP12 AK1 ITPR2 HOPX IFIH1 COL15A1 ECE1 VMP1 SHC1 OTULINL TMEM106C FSCN1 CHLSN COX7A1 IL1R1 SPTSSA ANKRD28 LAMC1 TSPAN7 ARPC5 PRCP CHCHD6 S1PR1 CXADR SPRY1 HACD3 TIMP1 SDC4 CD93 SLC25A4 GPAT4 UCP2 TOMM5 ROMO1 CA12 EMC10 RPS4Y1 FKBP10 CPQ HSBP1L1 ECM1 IFI30 CD27 PMEPA1 FNDC3B PLK2 HERC6 TAP1 NPDC1 DUSP23 CCN2 EPAS1 C1orf54 HTRA1 CD247 WIPI1 SELL LYST EDNRB TM4SF18 SLAMF8 NECTIN2 FBXW7 GPSM3 MYDGF BACE2 RGCC PTPRB MGST2 NUCB2 RGS1 MPEG1 S100A7 CCDC50 PAXX HAPLN3 DUSP2 RDX INSIG1 COXFA4L2 CCL21 GGT5 C12orf57 ARPC4 SELENON ACVRL1 CPNE3 RAB34 MAP1LC3A LAMA4 SNCG ADIRF FOXP1 BMP1 DSG3 HK1 FBLN2 ARL4A SRCAP PDIA6 TIMP3 STK4 ASAH1 MCTP1 SPRED1 IFITM1 CFLAR MTUS1 MGLL ITM2A INPP1 NT5C3A UBE2L6 SYNGR1 ATP1A1 SMCO4 COL1A2 NQO1 IRF1 CD248 GIMAP4 APOBEC3G CRIM1 FCER1A LGALS1 FLI1 FAM43A CD40 CRYAB GEM IFITM2 TUBB2A ZDHHC12 EGFL7 AOPEP LTB DAAM1 PTGES CRABP2 SOX4 ACTR2 ARRB2 P2RY14 FEZ1 AHNAK2 OCIAD2 TLE1 ARID5B PLXNC1 CYB5R1 COL6A2 PRR13 MMP2 EIF4H IL33 RAB5IF ADGRG1 GBP1 NAA10 KRT1 GYPC P4HA2 DDR2 NRP1 TSC22D3 EFNA1 WNT5A TUBA4A SMIM29 HSPB2 RABAC1 PDPN OLFML3 HYAL2 PPM1K IRAK1 SWI5 NAMPT HLA-DMA ADAM15 PTPRE RASGRP3 SRM MCUB SLCO2A1 LAD1 MRC2 BATF CD59 GABARAPL2 CD68 RHOD H1-0 ETS2 CXCL14 SDC2 IFI27 UBE2V2 ADGRL4 STMN1 RBPJ MAP1B NCF2 GCNT2 ARF4 GJB6 FUCA1 CD1A SOX15 TMEM40 RNF130 FMN1 MGP KCNAB2 ALCAM RNASE6 C1R ENPP2 RCN3 SPIB CD81 OAS3 PCBD1 CFH CLDN4 FKBP4 DENND1B CCDC85B DOCK5 MARCKS GIMAP7 NFIC ANXA6 RHOV MSN ICAM3 CYP27A1 HLA-DQB1 AKR1C3 PRXL2A SERPINH1 TKT SDCBP2 FABP4 LITAF HLA-DPB1 LRPAP1 PHACTR1 CYBB CTHRC1 BCAM PYURF IFIT3 IL6ST MYO1B CXCR4 LTB4R SECTM1 CLEC7A PI3 PRELP GPR15LG HLA-DQB2 PAX3 EIF3B SERPINE2 ICAM2 ITGA1 CTSH CRIP1 SLC16A1 TNFRSF18 VAMP5 TPCN2 NOC2L KRT6B SHTN1 STX7 CLIC2 AQP3 PARVG ISG15 PDGFRA MAGEA4 UTRN PAK1 CYBA ZNF385D KDELR2 PTPN6 CYTH3 TMEM45A IFT81 TNFAIP6 ITGB1BP1 CLEC11A BMPR2 GREM1 DUSP4 SP110 MS4A6A CARHSP1 CD99 CTSD JUP SPHK1 RND3 ACAP1 COPS8 GNAI2 RUNX3 PSMG3 CMTM6 CLEC9A PLIN2 CRISPLD2 TMED10 CD37 FSTL1 MMRN1 NUDT1 C12orf75 MYC THY1 MFAP2 TRPM1 SNCA OSTC FAM162A LIMS1 CHPT1 GNAS PLSCR4 S100B CDK2 SLC2A1 SP100 GMFG NID1 RGS10 HES4 EVL SLC35B2 ARPC5L CBX3 MS4A7 NRP2 DAB2 CPVL MLEC VASP EMP2 FN1 HLA-DRA VOPP1 CXCL1 CSRP2 NDRG2 SLAMF7 DIPK2A DYNC1LI2 MGST1 EMD TMEM141 PLAAT4 WWTR1 GLRX YBX3 MLPH PTPN7 PCOLCE CYRIB CD3G DSTN P2RY6 SERPINB5 MRPL13 CXCL10 C1orf198 SACK1A YWHAH HLA-DRB1 NMB MTHFD1L HNRNPH3 GPR155 ANAPC16 MITF RARRES2 DUSP14 IGF1 TSPAN13 MDK TRIM2 NCF1 SELENOM IMPA2 NBL1 IRF7 SERPINA1 NARF C1orf122 ACTN1 IL13RA1 NDUFB3 PPP1R2 PPIF ELK3 SGCD IFI27L2 TSTD1 CBR3 CD74 MRPL33 SCARB2 MT1X RNF213 NAAA TM4SF1 TNFSF10 COL12A1 PFN2 GSTA4 TNFRSF12A GLO1 HLA-DRB5 LAYN SLC39A6 CTSB APP KTN1 CDKN2A RUBCNL PLP2 NUB1 WAS IRS2 COL6A3 CA2 ST6GALNAC2 JAM2 PDGFRB UQCC2 TSPAN5 PSMB2 ARL6IP5 IER5 DAZAP2 JCHAIN EMCN FIS1 MTURN CTSC IFI6 PMVK ADH5 CCT5 HSPH1 CLEC4A ATP6V1B2 RHOQ PTPRCAP ALDH3A2 ID2 DERA RNF114 MZB1 RAB11A SRGN ARL4D PPT1 CDH11 DSC2 ANP32B CBR1 FARP1 ALOX5AP SRPX COXFA4L3 PCSK2 GBP2 APOE TMEM154 TGFBR2 LIMA1 PRRX1 LDLRAD4 NDUFC1 PFDN2 GRB2 SOCS3 CDH3 COL4A1 TMBIM1 RAB27A CTSL SAMHD1 VCAN ZNF106 SERPINB6 CD69 FHL2 COL3A1 PLP1 C1QA MX2 ADD3 SPOCK2 GNG11 CD47 CERCAM BST2 DSC3 CYB561A3 GLTP OAS1 ATF5 TIGIT NECTIN1 IDO1 MSRB2 NDUFB6 COL4A2 INHBA TCEAL9 CST7 TBC1D16 PDLIM1 SLC1A4 BGN CLEC14A PARVA SIGIRR ZNF503 GGH PRDX4 APOD MRPL51 CLCN7 LY86 TNFRSF1B PSEN2 NFIB MIMS2 PLSCR1 LSP1 TSC22D1 IL32 PHLDA1 KCTD12 GCSH TFPT CLIC4 CALHM6 KARS1 SERPING1 MT1F EMILIN1 TFAP2B CD9 SYT8 ISG20 QPRT FAM89A CD14 PDLIM3 CRIP2 ERG AQP1 ERAP2 FYB1 TGFB1I1 LAPTM5 FRZB DNAJC13 ASS1 UGCG LMAN1 NR2F2 DPM3 PAM ANPEP EMP1 KIT MOB1A MX1 TYRP1 SH3BP5 MAD1L1 TMEM230 MAP4 LY6E FGFR1 PPIC LAP3 ABI3 MAGED2 SERPINF1 LAMB3 G3BP2 UBE2J1 PARP9 H1-2 SPARC SPI1 A2M MIA MMP14 CHN1 HMG20B PLAAT3 ATOX1 PKIB DSTYK LY6D PARP14 RRBP1 CADM1 CHCHD1 DUSP6 GCA CD86 MED10 NRN1 MALL PHGDH COL17A1 CCN1 STK17A PMEL BIRC3 EID1 RHOG BCL2A1 PTPRC WARS1 EFEMP1 HLA-DOB CDH5 NDN TIE1 PGRMC1 TINAGL1 PROCR HIBCH CPE MLANA ATG3 LDB2 SELENOP SLC16A3 TMEM165 CUTA BATF3 STOM SERPINB3 SFN HNMT DHRS7 PSMB5 EIF2AK2 PDLIM2 DPP7 CALU GPX8 AGPAT2 SPCS3 PSMD7 CREM TFPI FCER1G RHOC SPON2 GJA1 TSHZ2 BTG2 RHOH SEMA3A DMKN DYNC2I2 FCRLA RAB31 PLEK SEL1L3 MRPL52 ITM2C AP1S2 SOD2 IGSF6 ERO1A TBX1 PMP22 PAG1 RAB25 CPEB2 OGFRL1 CTSZ TNC EHF RGS2 PLTP HEXA GLMP FLT4 NUDT4 FXYD6 S100A12 IER3 ILK NR4A2 CD48 LSAMP NSFL1C MYL9 LEPROTL1 SQOR ANXA3 CMPK2 DERL3 GUCY1A1 CAP1 HERPUD1 PLAUR ISLR IGFBP6 ITGA5 TYR MTHFD2 UBE2S STAT1 SCARB1 HILPDA LEPROT IGFBP7 PDLIM7 HSD17B10 CAV2 RAB11FIP1 OPTN GOLM1 CAPNS2 RCN1 HACD1 IFI44L BCHE LGALS9 APLP2 CLDN5 CASP7 SLA DNAJC15 SARAF HSBP1 EMP3 SERPINB1 BNIP3L DIPK2B IFI35 TMEM176B MARCKSL1 LTBP1 UGP2 HLA-DMB CD2 SEC11C COL18A1 NNMT VMO1 HLA-DPA1 PTPN2 ZEB2 MBP SNX10 PLXND1 NME4 FCGR2A ELOC TCF4 GIMAP5 MMRN2 DEFB1 STK17B FGL2 MGST3 QDPR LZTS1 BCAN CYYR1 DNAJC1 DEGS1 TUBB6 ADK TRPV2 NUPR1 TNFRSF21 SBSN SERINC2 GPR183 SPATS2L CLCA2 IGFBP4 LST1 AIF1 RHOBTB3 SLC2A3 HDDC2 CEBPB KRT6C DAPP1 KYNU ARL6IP1 LY96 CCND1 SULF2 LYZ MFSD12 LHFPL6 EGFR EFEMP2 DSP HSD17B11 SYNE2 FXYD3 PSMB8 KLF5 TUBB2B FXYD5 KRT18 NFIA VAC14 MFGE8 CASP14 FGFBP1 OSBPL1A SH3BGRL CTSA BASP1 KLK5 TACC1 ENG PTP4A2 INPP4B MXRA8 TRAM1 FLOT1 PEPD COX20 AHR RSAD2 ETFB CARD16 FILIP1L PKP3 FDPS LRRK2 SFRP2 SPTBN1 DNASE1L3 CD34 FMNL1 MNDA ASPH OASL ECSCR LYPD3 ITGB1 LMCD1 MRPL41 FCGR2B RNASET2 TFAP2A COX17 PLAC8 CTSK GPM6B LRP1 PPFIBP1 CD3D SOD3 REEP3 VAT1 ANXA11 RPA3 SELP CKS2 ANXA7 FBXO32 PARVB ADCY2 COTL1 NFKBID SPARCL1 NOSTRIN FGFR3 CD4 OSTM1 PLD4 HIF1A ARL2 HSPG2 SNX9 ADISSP CALCRL EGR1 ZMAT3 FBXO7 DAPL1 TMEM54 TMEM147 PON2 CAVIN1 LYN SH2D2A GGCT IRF8 CAVIN3 LIMD2 GMPR SAMSN1 ICAM1 WDFY1 ITGA6 HCLS1 CAV1 PLAU CMIP HACL2 FCGRT RAB13 ETS1 NDFIP2 STEAP2 DCN S100A4 LY6K GSTO1 GPNMB C1orf162 COL5A2 POLD2 SMIM30 MYO10 SLC24A5 DCTN3 FAP RORA CALML3 CD3E PIP4K2A DPYSL2 STEAP1 CTSS TIMP2 GSN HES1 LMO2 HEBP1 FERMT3 GLIPR2 MSRB1 CCDC80 PLOD3 RAB38 TGFBI PSMB9 LCP1 FLNA CD53 RHOJ LGALS7B CD320 CLMB ANGPTL2 FBN1 C19orf33 HMGB3 HLA-DQA2 CAMK2D ARHGDIB POSTN GASK1B IRF6 XCR1 NDUFA6 UBL3 SPINK5 ENTPD1 CYTIP CTSF PERP TUBA1A DST STOML2 RAP1A SOX10 LAG3 DYNLT1 BCAR1 TPM1 LGALS2 RAB29 AKR1B1 HLA-DQA1 H2BC12 CSF1R IFIT1 TSPAN4 DKK3 JAML SPECC1 PLVAP PTPRF TRIB2 CENPW WDFY4 LAMB1 LGALS3BP PCDH7 CD7 ITGB2 MORF4L2 CSF2RA TPM2 PALMD STING1 QPCT GZMB MIB2 THBS2 GAS6 MCOLN3 MPZL2 HAVCR2 PKP1 ESAM NABP1 EPS15 PHPT1 LUM KANK3 CD1E CHCHD10 SH3KBP1 SQLE CALD1 CKB FEZ2 TRIM29 TRAPPC2L USP18 GAS1 PTTG1 CCT6A C1S PLEKHO1 KLF2 KRT17 MAPK6 HCK NSG1 H2AZ2 TTC3 CKS1B EIF4EBP1 RAC2 C1QB RIGI ANTXR1 BCL11A MRPS16 RENBP CCDC88A TP63 HEG1 SELPLG VWA1 CAPN3 TYROBP MEF2C EVI2B COL5A1 CORO1A NHERF2 AKR1B10 MT1M SEC62 FMOD S100A14 FNBP1 ROBO4 TNFSF13B GADD45B CLIC3 CXCL16 MAN1A1 SSR3 BRI3 CYSTM1 KRTDAP RAMP3 CSTA BPGM TXNIP ABCD4 SDCBP METTL9 AXL

Column: Table_1.XLSX-1-8-Table_1-8_The_DEGs_for_each_cluster_in_BC
Caption: out. The sample and remaining cell number in each cancer type is listed in **Supplementary Table 1**  Click here for additional data file
Genes (371): IFI30 FSTL1 FLNA COL1A2 SCD COL8A1 SPARC LST1 MS4A1 BTG1 CTSS SCT COL4A2 GPAA1 SMPD3 CEBPD IGLL5 LRRC15 RBP7 CCL3 SULF1 THY1 MMP2 HDC COL14A1 COL11A1 AQP1 MTDH CORO1A RARRES2 LTC4S RHAG PRDX4 CTSL RAB27B TGS1 TAGLN AEBP1 TM4SF1 TKT NPW PLAC8 PPP1R16A CD68 FKBP1A PLAUR TFF3 VPS28 CD3D GEM IL7R HPGDS CLNS1A ASAH1 CYYR1 CTSK LYZ COL1A1 THBS2 KIT CCND1 MAOB PKIB SMIM22 HPGD FLT1 TSPAN31 FBLN2 PECAM1 MDK MAFB SOX18 C1R BCL11A UBE2V2 PRELP IRF7 CALCRL FCGRT ADAM12 ARF1 APOC1 ST13 RHOB CDH5 HLA-DPA1 YWHAH CCL5 CHI3L1 CLEC4C ASPH VCAN MMRN2 ELF3 DNAJB1 CLDN5 IL2RG AZGP1 HLA-DMA ASPN PPP1R14B MRPL15 ITM2C SSR4 LARP6 KRT7 A2M NPDC1 CCN2 FN1 POSTN PTGS1 LCK MS4A6A CTSD IFITM3 TIMP1 LUM SFRP2 MFAP2 FKBP11 PUF60 CRABP1 LY6K CD79A CLDN4 ISLR MAGED2 FCGR2A COL15A1 MMP14 CAPG NPC2 TPSAB1 COL5A1 ACAN SLC18A2 TCL1A HLA-DRA GSN TGFBI PRKDC SPTBN1 FBN1 COL10A1 CD74 ESAM MNDA GPR183 HLA-DRB1 TYMP CD93 PALLD CLIC3 PLD4 PLAC9 CD14 ACKR1 BGN MPEG1 CDH11 LGMN MYL9 RAMP3 IL33 PCMTD1 GATA2 DCXR TPSB2 C12orf75 CXCL12 IGFBP7 NHERF2 C1QA PIM2 ITGA6 MFAP4 PTGDS ETS2 CALD1 CD2 HLA-DQB1 SERPING1 LGALS3BP PTPRC C1orf162 EXOSC4 ADGRL4 UGCG LMO4 CTSZ CALHM6 CHCHD7 CD79B RNASE1 DCN IGFBP5 MS4A2 GRN COL3A1 LHFPL6 HLA-DQA2 RAB31 LRP1 SOD2 ANKRD30A PERP PALMD SPI1 COXFA4L2 IGF2 LGALS1 SCRG1 COL5A2 MXRA8 BANK1 CD24 GATA3 C1QC TMEM68 CLEC12A LRRC26 FCHSD2 SDC1 HTRA1 NNMT COL6A2 SQLE HLA-DMB DIPK2B SERPINE2 RAC2 S100A1 HS3ST1 SLCO2A1 GPX1 RSL24D1 AIF1 NIBAN3 RAMP2 IL32 PRCP SLC39A6 TPM2 COL6A3 HLA-DRB5 CD52 CTHRC1 C1QB TGFBR2 RGS13 KRT8 RNF130 COL2A1 C1S CKS1B ARHGAP29 ACTA2 BCL2A1 SERPINA1 HSP90B1 CRISPLD1 S100A14 MGST1 SPINT2 LILRA4 EPAS1 FCER1G TIMP3 COL12A1 CYB5A CCDC80 MZB1 SERPINF1 LILRB4 SGK1 CPA3 EGFL7 CLU MGLL S100A9 TPM4 DCAF13 COXFA4L3 PRRX1 MRPL21 CST7 IGFBP4 PCOLCE PTPRS CD7 CD9 HLA-DPB1 NDRG1 SAMSN1 APOE COL4A1 TPSD1 PPP1R1B IFI27 TPM1 RPS20 TYROBP SERPINH1 ID1 SLC45A3 ECRG4 VWF ANTXR1 PLVAP PLLP ADAM15 CYBB SNAI2 PRSS23 DERL3 MMP11 CYB561A3 FCGR3A GZMB FGL2 HCST EIF3E IL33R CTSB CRYAB FBLN1 HSF1 CYC1 COL18A1 TSPO GNAS TACSTD2 PODXL CD34 ESR1 PLEK SEC11C TIMP2 CAVIN3 GCSH CAVIN1 MT1X RHEX CSF1R MXRA5 LTB SELENOM CLEC14A COL6A1 DNASE1L3 FXYD3 EMCN SOD3 KRT18 SPARCL1 MS4A7 JCHAIN VWA5A TREM2 SLURP1 ELOC HLA-DQA1 XBP1 CTSH CD3E THBS1 HMOX1 SAT1 KRT19 PDGFRB

Column: Table_1.XLSX-1-8-Unnamed_7; Table_1.XLSX-1-8-Unnamed_14
Caption: out. The sample and remaining cell number in each cancer type is listed in **Supplementary Table 1**  Click here for additional data file
Genes (436): BGN ID3 RNASE6 SAT1 IGFBP7 TKT COL5A2 TGFBR2 LY6K LRRC26 IL7R POSTN CTSH CTSB HLA-DPA1 CTSS C12orf75 KRT19 LST1 CYC1 TFF3 TXN C1R SNAI2 TMEM68 LGALS3BP ELOC PRCP RHOB CRABP1 MAFB CD79A SEC61B COXFA4L3 HLA-DMA SCRG1 CYB561A3 TPSAB1 BANK1 ISLR TCL1A THBS1 SERPINH1 PRELP PALLD PODXL LARP6 HLA-DQA2 ENY2 SCT TGS1 MT1E GPX1 IFITM3 LTC4S FBN1 CRISPLD1 TIMP1 SLC39A6 CD93 CORO1A FBLN2 IGFBP5 DERL3 PLEK FGL2 UBE2V2 IGFBP4 HSPG2 CTHRC1 MDK RAB31 PPP1R1B C1QC CXCL12 CLIC3 LGMN MTDH CHCHD7 SFRP2 PKM CLEC4C HLA-DRB5 DNAJB1 MRPL21 HMGA1 HS3ST1 HSPA1A YWHAH GCSH CD9 CTTN MMRN2 TCEA1 TSPO CLU PECAM1 GSTP1 APOC1 SLURP1 LUM CPA3 PPP1R16A CYBB MGP COL4A2 KRT8 TPSD1 MGLL NPC2 SERPING1 GSN SGK1 MFAP2 GLUL MS4A6A PRDX2 GRN CYYR1 HMOX1 VCAN HSP90B1 BNIP3 ERGIC3 FKBP1A NPDC1 IFI30 CALHM6 LAPTM5 H1-0 RARRES2 TPSB2 S100A9 RHEX MZB1 AEBP1 FCGRT HCST HTRA1 PRKDC TIMP3 SPARCL1 THBS2 DBI TPM2 PCMTD1 NHERF2 HPGD LCK LHFPL6 CLDN5 ENO1 PALMD PTPRE MRPL15 A2M CALD1 GPAA1 IGF2 NNMT COL1A2 KIT TMEM176B CTSZ FCGR2A HLA-DQB1 SDC1 IGLL5 TIMP2 FBLN1 ITGA6 COL3A1 CAV1 SEC11C COL2A1 IL33 TM4SF1 GNG11 RBP7 CAVIN3 S100A10 IL3RA TRAF4 ASPH ELF3 APP CLDN4 RHOBTB3 GEM PRDX6 ROMO1 ALOX5AP EIF3E THY1 VPS28 CCL3 MS4A2 ITGB2 SAMSN1 HLA-DMB ACTA2 ST13 PLAC8 RAB27B S100A13 BCL11A SOX18 LYPLA1 TSPAN3 SLC18A2 NDRG1 SDC2 HLA-DQA1 FSTL1 COL6A2 CCDC50 FCHSD2 LILRB4 TYROBP ANTXR1 HLA-DRA CSTB PPP1R14B SMIM22 LRRC15 ALOX5 SPTBN1 CALCRL FLNA SLCO2A1 CRYAB CD3E COL6A3 CKS1B CYB5A HLA-DRB1 CLEC14A RPS20 PUF60 MGST1 CD7 PRDX4 VWA5A MS4A7 BCL2A1 HPGDS MAOB NDUFS8 XBP1 COL8A1 ESR1 CDH5 TGFBI CAPG ESAM CD2 CD3D CHI3L1 IL32 PKIB MMP14 EXOSC4 IFI27 CD24 SPINT2 MXRA8 DIPK2B SQLE TOMM20 ADIRF DCN NDUFB9 TPM1 ASPN RAB2A CST7 MFAP4 PTPRC DNASE1L3 DCXR ACAN MXRA5 ADGRL4 LRP1 FKBP11 BCAM IRF7 SOD3 FCER1G CEBPD CTSD UBE2J1 CAVIN1 COL6A1 ID1 ADAM15 GPR183 SCD RAMP2 PDLIM1 ECRG4 COL10A1 PLD4 EIF3H RSL24D1 MPEG1 PLAUR CDH11 FLT1 LILRA4 CST3 PTGDS COXFA4L2 ETS2 CD52 RNF130 C1QA SELENOM CD74 C1orf162 UGCG COL1A1 TCF4 CD68 CLNS1A MMP11 PTPRS APOE RBIS AQP1 TAGLN CSF1R MS4A1 LMO4 AZGP1 PLAC9 EMCN PRRX1 NPW COL5A1 KRT18 SULF1 KRT7 S100A14 ACKR1 IL33R LTB COL15A1 COL4A1 IRF8 TMED3 RAMP3 PDGFRB BTG1 HLA-DPB1 SERPINF1 S100A1 TSPAN13 EPAS1 ENG PTGS1 MNDA ASAH1 CTSL CCL5 PIM2 SOD2 RGS13 CTSK SPARC MAGED2 EGFL7 CCND1 PERP CD34 CD37 RNASE1 IL2RG GATA3 MFGE8 SERPINA1 FABP5 RAC2 HDC LGALS1 DCAF13 COL12A1 ITM2C JCHAIN SLC45A3 HSF1 CD83 ANXA1 LYZ HERPUD1 ADAM12 PLVAP GNAS PRSS23 PSAP ARF1 AIF1 COL14A1 ARHGAP29 COL11A1 CD14 ANKRD30A PCOLCE TPM4 FXYD3 GATA2 SSR4 GZMB SERPINE2 MT1X GRINA CCN2 NIBAN3 TACSTD2 C1QB CD59 SMPD3 VWF COL18A1 TREM2 SPI1 C1S MMP2 FN1 MYL9 CCDC80 CD79B FCGR3A CRIP2 TYMP NCF1
